Paper: PMC6127155 (part 2 of 2)
Gene lists read by software from the paper's tables and supplementary files (Rummagene). Names were converted to human gene symbols, whatever the organism studied; row order is not kept.

Column: 41467_2018_6067_MOESM4_ESM.xls-LNCaP_PriCRPCvsAD_FC_2FDR_0_05-Unnamed_6
Caption: becomes Enza-resistant and why AR−/lo LAPC9 1° CRPC is Enza-resistant de novo. Enza-resistant LNCaP **2**  Supplementary Data 2
Genes (1687): MUSK BMP5 KIAA0040 ST3GAL6 IFIT5 ZNF814 ABLIM3 PEBP4 RAB38 STXBP5L VSTM2L GRAP2 NIM1K LPAR5 CCDC82 NES ELAVL4 IFITM1 CCNB3 KCND3 ARG2 SLPI FIBIN GCKR MVP NAA11 LRRIQ3 LXN CHRNA2 ACTN2 SNX30 NMI TMEM47 TMEM45A TGIF2LX SLFN11 PDZD2 HOXB3 ADAM23 CNTNAP4 IGF1R NUP62CL ST7 MLKL DAPL1 TNFRSF18 SDK2 OPRK1 CPS1 DNMT3B ATP6V0A4 ZPBP2 MEP1A NFATC4 ENTREP2 TP53TG3D SLC47A1 UBE2E2 TMPRSS11D CD33 EMID1 NHS TNFRSF10C TMPRSS7 NRIP1 PLLP MSR1 KIAA0232 PDIA2 XG CPLX2 TRHDE TNFRSF19 S100A14 NCALD BCL7A FCGRT LRFN4 LGR4 DEGS2 A2ML1 ASZ1 SATB2 GDPGP1 ZNF135 C1orf56 SLC41A1 TMEM72 KIF5A FXYD3 RXRG CYP4F3 DRC2 BCORL1 MAP1B AOC1 FERMT3 VWA5B1 CHRM4 CPPED1 KCNK5 FSTL1 XAGE2 SLC2A13 KCND2 PGBD1 CAMK2B POTEI SCN4B RFLNB SERPING1 ADD3 CAMK2D GEM HOXA11 EFCC1 DNASE1L3 IGFBP2 TMEM253 WWC2 SEMA5A CAMP TMEM117 CASQ2 SPINK8 GBA3 PKHD1 FOXD1 TRAF5 GNMT DHRS7 ADAP1 RIPPLY3 SSPN MYLK4 ARHGDIB GOLIM4 PRR15 KITLG PPP3R2 APOBEC3C ZNF354C MPO DDX3Y TIGIT SLC25A20 FBXL16 NOD2 CDH23 ADGRD1 TFCP2L1 IFIT3 ZNF680 ALK COX7B2 UTY GPR156 COL18A1 KCNMA1 TSPOAP1 ALDH3B1 KIAA0319 UPP1 GPR137C ZCCHC18 CD72 TRIM6 DCDC2 PBX3 FNDC3B ZNF667 STX19 HEBP2 ARMCX4 RDH12 SYT9 CNTN2 CD4 EDEM3 ZDHHC15 STOM BARX1 KCTD17 CLIC2 PLEKHH1 FNDC10 MFSD6 PTGES ANKRD66 LRP2 BCAP29 RFX6 PLAAT1 TCEA3 PCDHGA6 SNURF TRIM29 SLC22A11 SLFN13 CABP1 NKAIN3 PLA2G3 CACNA2D2 DIPK1C FOXO6 CTSC ACVR1C C1orf167 FRMD4A C3orf80 C1QTNF6 GSAP CA13 GRIN3A KANK4 NCAM2 MCAM C15orf62 RALGPS2 ATP2B1 DYDC2 PLSCR1 APOC1 STXBP5 MCC ELN TCEAL2 SERPINH1 SHC2 NDP PRAC1 C19orf81 TRPV3 LHX4 GALNT12 SPOCD1 NR5A2 SLC12A1 SERPINA5 SH2D2A NOX5 GIMAP6 ART5 BCAT1 RAB9B PLEKHA4 ACER2 RAB31 MTUS2 SDC1 HUNK DERL3 PLA2G7 KLK1 SAMD4A AFAP1L1 TMEM198 SMAD6 EFHB GPHA2 PCDHB4 MCCC2 CLCN1 PCDHGB3 NKD1 IGSF22 RHBG LRATD1 HDX QSOX1 ARHGEF6 WDR17 ADGRF4 PDE4D AHR ZNF257 FGF13 LZTS1 PHYHIP SH2D5 EML5 NDRG2 TPM2 PIK3AP1 EPHA6 PCDHGB5 TMPRSS15 KCNH2 FRMD1 ENTPD3 ZNF844 ABCA13 IL20RA ZNF454 NRP1 TRNP1 SOX8 FERMT1 FOXS1 RBP1 SH3BGR PTPRK UGT2B17 SNCAIP AKR1C3 CEMIP IFI16 NANOS3 PON3 INMT SLC7A13 KLK8 SP100 PLCXD2 CIMAP3 SACK1E SMOC2 UNC93A TMEM62 APOBEC3H IL17RE ITGA1 MAST1 N4BP2L1 NAV2 TMEM169 HES4 AKR1B10 SIM1 CDC42EP1 SLC41A2 GNG2 STRA6 ZNF552 PLCH1 CAPN14 NXPH3 CITED2 SCNN1B PCDHB15 B3GALT5 PNMA6A GGT5 FGFBP1 TFR2 TIGD5 GABRB3 ZNF619 TUBB8 TMPRSS3 MRGPRF CDKL1 SOX11 GALNT13 TCN2 BMERB1 ZNF677 TF FNBP1 PTPRU SPAG17 AK7 DISC1 RTN4RL1 WFDC1 ETS1 ZDHHC14 SGK2 APCDD1 RANBP3L SERPINA4 SLCO4A1 SLITRK3 PITPNM1 ZFY EVA1C TIMP1 NID1 GOLGA6L7 COL13A1 NRCAM PABIR2 SLC10A7 TTYH1 FRMD6 RERG BDKRB2 ZNF547 PKNOX2 ZNF676 CSMD3 PRAMEF12 FBLN1 XDH CST2 ATP1B1 ITM2A ZFP2 PRTFDC1 GPR149 ITGB6 SYNGR3 CCDC80 ELK3 CACNA2D3 MYO16 EFCAB10 ZNF132 TLR3 STC1 ZNF185 PNLIPRP2 KHDRBS3 ZNF100 UMODL1 SLAIN1 CACNA1G SLC6A20 TNFRSF25 ITPRID2 FXYD5 ADGRF1 SKAP1 AWAT2 PAQR7 PPM1H RASL10B OR8G5 MAP3K15 IL32 QSER1 UBE2L6 ASPHD2 RGS9BP BARX2 GBP2 SNX25 KIF6 RAB27A DAAM2 LARGE1 CEBPD NPNT EFCAB13 IGSF5 ZNF415 SEMG1 GALNT14 ZNF718 IL17C MAP2K1 PDE4A PRR16 TOMM20L TMC5 TARS3 TUBA1A FAM50B STX1B CD247 LRFN2 CDK18 S100A2 FAM149A HOXA13 HOXC13 SLC26A4 ASGR1 SNRPN ANO5 NLGN1 PROCA1 GABRA3 SPINK2 PHGR1 PLA1A PLCB4 TMEM59L RFTN1 REP15 ETNK2 DCLK3 SPTSSB AKAP9 ABCC4 P2RY1 MYZAP FUZ ERICH2 TNFRSF10D EFS PLAC1 MNX1 ZNF728 CRISP3 TBC1D1 GLOD5 CAND2 MAPK13 BMX SERPINI1 SLC40A1 WASF1 ABCC6 DPYSL5 CDK8 AMTN APOF NELL2 CD8A CYB5R2 ARHGAP26 OASL NGFR GALNT18 PCDHB13 ARHGEF15 DZIP1L SPOCK1 GRID2 SEMA3E PALM3 LRRC7 IGF2R FABP3 SMAGP PLK2 KLHDC8A SLC22A3 TMPRSS2 NTM SLC35D1 SLC25A42 TMEM61 FBLN7 LIF RNF145 GPRC5A ZNF772 ACSS1 LHX6 PGLYRP2 TMEM31 TSPAN8 SPINT1 TUB FPR3 PLA2G4F DIO1 PRX SLC2A12 P2RX5 CD40 APP CECR2 PAX8 MGP VIL1 ADAM33 PTCH1 COL24A1 CRYBG3 IPCEF1 SVEP1 KIF12 ST6GALNAC5 RASD1 ARHGEF38 TMPRSS4 EPB41L3 S100A10 KLRG2 PIGH SNPH TAOK3 KEL ARHGAP23 TNFAIP2 DCAF8L1 IRAK1BP1 ZNF582 CX3CR1 ZNF577 RIOX1 CST1 XAGE3 ZNF671 ACER1 ZNF208 FEV MYL9 RND2 MS4A13 PTH2R HESX1 CHPF EXPH5 ABHD2 UBE2E3 ADA VN1R1 LRRC17 NLRC5 SLC44A3 F2RL3 HIVEP1 ANGPT1 POU4F1 BTNL9 FHL2 NPR3 IL18 TMSB4Y LRIG1 RDH11 IKZF2 ZFHX4 BMF DLL4 TNFRSF8 MSX2 PCDHB8 TNFRSF13C GNAQ UGT1A10 HOXB7 ALS2CL CERK BOC IRX3 ACAA2 MOGAT2 PCDHB2 ZNF850 TDRD5 WIPF1 ATG9B CA3 ZFYVE21 STOX2 BHLHE41 CYTH3 SIDT1 TULP4 AK5 CLGN GAP43 GGT6 ZNF613 C12orf56 LAMA3 IFI44 APOH WNT8B ZNF506 L3MBTL3 ADAMTS15 PKD2 DIRAS1 ACTL10 LPCAT2 TM2D2 TIAM1 MECOM ZNF630 GLIPR1L2 EML6 ZNF793 OSR2 PTGS1 MATN4 HTR3A GPR158 ENHO NAALAD2 RAC2 HEYL TM4SF1 CA1 PGBDF KCNA1 ERP27 CLCNKB ENOX1 PAQR5 SLC22A1 DACH1 SLIT2 ARHGAP24 ZNF469 GAGE10 CADM2 PRKAR2B MX2 CFD KL ARHGAP44 CT83 ST6GALNAC3 DOC2A CYP27B1 PPM1M RIN1 IP6K3 SEMA3D CACNB1 MAPT GRIK5 GYG2 ASAH1 ZNF429 FEZF1 SYT17 ADGRB2 TTC39C DLGAP2 KLK12 AFAP1L2 ZNF737 DEPTOR CCRL2 TRIM9 OR51E1 ATF7IP2 KCNK3 AOC2 SCGN DNAH10 UPK3A ABCB4 CFAP61 OLFM1 ZCWPW1 H4C16 ELOVL7 SRP14 ADAMTS1 NUDT8 LHX2 WNT5A CPNE8 TLCD4 TFF2 SLITRK6 ATP4B IL4R PTGFR FMOD DOK1 PROZ TNS3 FAM174B KLC1 SLC16A2 HOXC9 CRISP2 SEMA6D GAREM2 DOCK4 CSTA ZNF556 ALDH5A1 INAVA PIK3R5 TRIM68 PRICKLE2 TGM2 TSHZ3 CASP10 PSMB8 CENPV NHSL1 CARD6 IFITM10 NEFL ST8SIA4 HENMT1 CPAMD8 NFIX TMED6 TPBG GPR85 ASB9 ADAMTSL2 TGFBR2 ZNF229 ODAM GCNT2 TMSB15B DPY19L1 SNCB RAD9B CAMKK2 AP3B2 NTSR2 STAB1 GYPC MLLT3 FABP6 FAM171B UGT3A1 TUBGCP5 CEP126 DGKH ZDBF2 NHSL2 ZC3H12B DCBLD2 CFAP92 DKK3 SULT2B1 SATB1 CYP26B1 CALHM2 DQX1 SNAI1 STON1 GASK1B TMEM238 GPC4 PEX10 PHF11 FAM184A NAIP FSHB PDLIM1 INPP5J GASK1A ZNF785 ZNF503 ZBBX TUBB6 ZNF43 GBP3 PTCHD3 TOX2 BCL11A BCAS4 TMEM79 IL5RA GPRIN3 SERINC4 PPM1E SLC12A2 HFM1 GJA1 GAREM1 CXorf58 TLCD3B NUP93 CDH26 ZP1 BAMBI SMTNL1 TSKU CXCR2 SLC19A3 DZIP1 SLC1A1 DLL1 HES6 NBPF1 PGCKA1 PAGE1 BECN2 ENG SPATA6 PROB1 PAMR1 CST4 PLP1 KCNK13 RAMP2 IL16 HGD S100A16 FBXL22 GRIP1 CD96 PREX2 MROH8 CLCNKA APH1B TBXAS1 PAH B4GALT6 NRARP SPEF2 PGM2 ANKRD30B FOXB2 ALDH1A3 PALM2AKAP2 NFASC CGN GPNMB SPARCL1 POU3F2 PDE10A GNAI1 GRB14 TMEM176B MTHFS CPNE5 LARP6 SLC38A3 RASGEF1C WNT2B USP9Y ULBP2 TMEM154 CAPN5 NAT1 RGL3 MIPEP HAUS7 FBLN2 AKR1C1 SORBS2 C3orf52 MESP1 RASD2 CDH19 WAS MEIS1 ACSL4 ZFHX3 SLC16A14 LPO CRISPLD1 CYP4F8 PCDHB11 ZIK1 BEGAIN GLMP SERPINB5 REM2 KCNG1 ANKRD36C PRSS1 SEC14L2 LCK VGF ROR2 TRPV4 KREMEN2 C1QTNF2 ZNF66 KIF5C BCL11B NEGR1 LTN1 EFHD1 TUBB4A TMC6 PLA2R1 GAS2 ARHGAP6 CNR1 ACOT4 DTX4 CYP39A1 SMIM3 ZNF280A CYP7B1 MEIS2 HLA-DPB1 ALDH3A1 PALD1 JCAD PFKFB1 GRK5 DRC11 DUSP19 TIMP4 IFIT1 CYP2J2 ASB16 PRAC2 ARMC3 GALM CCDC148 SLC44A5 TNFSF9 HRH1 ARHGEF3 FBN3 MX1 HS3ST3B1 MYO1H RAMP1 ACSL5 MME ARAP2 CLEC2B ADH1C SPMIP4 PABPC5 CPNE4 SLC6A17 PRSS35 COL2A1 PLCD4 CHRNA7 COL27A1 ZNF585B CRIPTO BEST1 DUSP14 LEKR1 ADORA1 GBP1 GCSAM WNT9A SEMG2 DUSP4 HOXC8 HERC6 CHD7 G0S2 HOPX ARHGDIG FUT4 SPRY2 GCOM1 KRTDAP GPR19 LONRF3 SMTNL2 DDN ARHGEF25 PLEKHG4 ENDOD1 FMNL1 GPLD1 GPC3 P2RX7 MAP6 FAM124A REEP1 AR IL36RN B3GNT8 COL9A3 ADGRF5 EDN2 CD164L2 EPHA7 AIFM3 CRABP2 NUDT11 STAC RORA MLC1 TM4SF18 GAGE13 LIX1 MAGEA8 AGBL4 CELF3 SLC17A4 SLC23A1 ORM1 TMEM181 NETO1 CXCL12 BEND5 NRXN1 DNAH9 RHOV SLC30A4 C5orf58 ZBTB20 H1-3 CHADL WFIKKN1 PITX2 MYH7 C14orf39 XKR5 F2RL1 MUC5B MYB SLC13A3 ANKRD6 TBX5 BBOX1 NLRP4 ITGA2B FAM184B SMARCA1 NLRP1 RASAL3 MUC15 RASGRP1 TEX11 MYO7A BFSP1 FERMT2 PADI2 SLC17A5 CTNND2 HPGD NKX2-2 ELOVL6 CIMIP2C SP5 MCF2 EFR3B GMPR EBF2 CHD5 TM2D3 SPECC1 ATOH7 CCDC102B SYK LGI2 GSN LIMCH1 LAMB3 PTGIS SGPP2 IRF5 RBM11 DMKN TMSB15A CLIP4 SULT1A2 ANO3 PDGFA ITIH1 ZNF253 STK32A CHRDL1 B3GAT2 ZNF726 TNRC18 CDH17 UGT2B15 FREM2 P3H2 PCNX2 TGM3 PTPN21 ZNF233 ZBTB16 MDK ENTPD5 SLC45A3 ANKRD44 SAMD14 BAHCC1 SAT1 TNS1 FRAS1 KCNT1 ITPRIPL2 RPS6KA3 CRACD ST6GALNAC1 ATXN1 MAPK12 VSTM5 CTTNBP2 DIPK2A CCDC89 SYT10 RBM43 ZNF610 HR CD302 MICB PLAG1 ZNF662 TMEM40 PLCB2 DEUP1 TBC1D4 WDR76 CCDC74A ARAP3 ATP8B1 UPK1B SUSD1 PSEN1 KCTD12 RRAGD ERRFI1 MINAR1 TNFSF15 BBS4 HIF1A SOWAHA LNX1 GLIPR1 RBPMS2 KIF17 DOK4 SLC39A2 IRX5 ST8SIA2 CRAT ZNF697 RIMBP3 ZNF625 PCDHB14 LRRC36 NKIRAS1 ANO2 PLA2G10 MYRF MAP7D1 CPA6 LRRC9 PTPRG XAGE1B NNMT ZNF615 ANK1 NLGN4X PRDM11 RARG MYO6 PLG GDNF SERPINB9 CAPG FOXN4 SIDT2 PCDHB5 CMYA5 SLC1A3 PKDCC LHFPL1 C19orf18 BAIAP2L2 H2AJ TMEM59 IRGM ZNF91 NXF2B ASCL5 LENG9 CARD9 FAM222A GAS6 ZNF93 NPDC1 ADAMTS3 MUC1 ROBO1 MAJIN CALM3 CAMKV GPC6 VANGL2 TRIM58 PLBD1 GGACT KCNK9 ADRB1 AHNAK2 LMOD1 ACRBP PNLIPRP3 STAG3 SCRN1 GSTA2 ZIC2 MACROH2A2 AKNAD1 XKRX NSG1 CALML4 KIRREL1 PARD3 CARMIL2 CDHR1 MYBPC1 OCA2 KRT32 CER1 BIRC3 LRRTM4 TM7SF2 HHEX PANX2 SLC68A1 PHETA2 ADCY7 EPB41L4B ROR1 GAGE2A ZNF578 SYTL2 ADAM2 MYLK CATSPERT ADAMTS14 PDE11A SECTM1 GNGT1 RAPGEF3 MET TSPAN12 RGS4 EVX1 ADRA2A ZNF648 HOXA2 CDC14B RASGEF1A MS4A8 ZNF660 HCAR2 CACNA1I CACNA1S CAPN6 ZNF22 HS2ST1 KDM5D FGD3 CLDN1 HMGCLL1 KIAA1210 DCAF5 IL12A RGS7BP SH3BP5 NPW GLI3 PLXDC2 HEPH PNPLA3 POTEJ CHFR ZNF311 CACNB4 DNAI3 NYNRIN PRIMA1 SYT13 NMU ARHGAP31 GLIPR2 XAGE1A SAXO2 LINGO4 PLEK2 METRNL HNMT SHE ELFN2 ALOX5 THBS2 PDE1A KATNAL2 PCK1 VWF RHOBTB1 GLP2R TP53TG3 FNDC4 BRINP3 GAGE1 SPECC1L PIK3CG DNAH2 BEX5 STARD8 GTF2A1L IL40 AKAP5 ABI3 KANK1 CNTN4 NTN1 C9orf152 NOVA1 MCTP2 SALL4 GRHL3 TTC6 ZNF860 NUDT7 PHLDA1 DCHS1 ZNF493 CEACAM19 PTPRM ARSH TBPL1 ELOVL2 NKX2-3 CPEB1 MYOF DCAF8L2 PLS3 CFHR3 FGFR3 KLF4 ANKS1B DIAPH2 ANKH COL17A1 QPRT KLHL3 HLA-DPA1 DDX53 FEZ1 ZNF488 SFTPD LACTB CCDC122 SULF1 NEFM UGT2B10 ELMO1 EPB41L2 NALCN DSC2 TMEM121 ENPP6 EGF ZDHHC2 PNMA8A SYTL5 APOL4 SMARCD3 IL12RB2 FUCA2 IQSEC3 FSTL5 ZMAT1 ALDH2 ZNF423 ZBTB18 TRIM49 HS6ST2 ALDH1L2 RGPD2 HOXC12 CTSK SLC2A9 MMP13 LAMB1 PLEKHD1 TMEM37 CITED1 OXCT1 PCDHB6 PLEKHH2 SLC25A48 FGD1 CCN1 TPRN LRRN1 SIPA1L2 BCO1 PCOLCE CYP4B1 MRAP2 GABRQ CDK5R1 UNC45B CNTNAP2 TMIE ITGB2 GLYATL3 LMTK1 FOS RALYL CDH7 ALDH6A1 ERC2 ANK2 IVL OAS1 BMP6 TIPE3 MAGEH1 MAGEE2 PLD6 MRO ZNF597 ADAM9 RIMKLB ONECUT2 PPP1R14C MEST KLHL29 HECW1 RASSF5 FLOT2 TLL1 SEMA3A GGT1 TMOD1 MED14 CCDC185 FBLN5 CHST15 PPP4R3C GPR39 MTMR9 ACSF2 TBX15 IGFBP6 CLDN8 SLC18B1 GUCY2D ARHGEF40 SAMD11 CD55 HOXB6 MAST4 GALNT6 KCNJ3 CXXC4 ZNF385B CCNJL ZDHHC1 ANKRD62 ARHGEF28 PRKACB IL1RAPL1 WFDC3 TEX35 FCHSD1 MT3 AOC3 ISL1 TNFRSF12A GRIK1 SPRY1 AMPD3 ANTXR1 SH3KBP1 ADAM18 RINL DNAJC1 SLC25A29 H2BW1 FGD6 GLRX2 CHODL SCARA5 LMO4 ELAPOR1 MMP24 RGMA DUSP15 STUM RNF144A RAET1E PNMA3 ZSCAN18 NKX3-2 SLC27A2 SELENOP BEX1 MAGI3 CEP112 NAPRT GPX2 PLAC8 PARVA DGKG ZNF350 SNCG GABRE APOL6 ABHD1 SLC38A4 EIF1AY EPX LCP1 JAKMIP2 REEP2 DPF3 CFAP300 KIF1A ARHGEF4 FCGR2A FBXL2 MERTK ZNF681 ZNF555 ZNF730 RCAN2 EFHC2 LYPLA2 SLC7A5 PROCR PRSS23 PDE4B MAML2 IL27RA TGFBI SIX6 AKR1C2 CTAG2 EPHX4 ZNF679 SPSB1 BNC2 SLC44A4 PLEKHO2 SPOCK2 ASTN1 PTGER4 TMEM179B DUSP9 TRABD2B FAM111A TMEM273 KIF7 RTL5 SLC6A12 ZNF492 JAG1 LIPG CCNJ SERTAD4 ZNF85 FRMPD4 NXF2 EMP1 GPM6B RASSF4 PRKN ARK2C ELOVL3 FAT2 MAB21L4 IL18R1 OGDHL USH1C PITHD1 HNF4G MMRN2 CAV2 DSC3 TACR2 TMC7 GHR CYP2W1 CERCAM SMIM31 PLTP ATP11A ASCL2 FHIT KIT AMIGO2 CERS1 ZNF274 IL10RA TMEM140 PPM1K SOBP IKZF3 ARMCX1 ANGPT4 NXPH4 TRPM4 TESK2 ERLN KCNN2 FMNL3 PAQR6 CCDC141 ATOH1 ARHGAP28 UGT1A1 DZANK1 TFAP2A SMPDL3A MAT1A TNFAIP8 ABCA4 PPP1R1C BEND4 FYRD1 PDGFRB PLEKHG2
